Gene lists read by software from the paper's tables and supplementary files (Rummagene). Names were converted to human gene symbols, whatever the organism studied; row order is not kept.

Genes (6): C6, C5, C7, C2, C4A, C3
Column: 41598_2021_Article_85623.nxml--Cluster_assignment
Caption: We performed SARS-CoV-**2**  Specimen collection date, cluster assignment and mutations from Wuhan-Hu-1 of COVID-19 cases in South Korea whose SARS-CoV-2 whole-genome sequences were reported in this studyC1C2C3C4C5C6C7

Paper: PMC7971034
